Paper: PMC5077982
Gene lists read by software from the paper's tables and supplementary files (Rummagene). Names were converted to human gene symbols, whatever the organism studied; row order is not kept.

Column: oncotarget-07-31862-s003.xlsx-Pathway-analysis_Panther-Genes
Caption: [33] showed an enrichment in genes mainly involved in cell cycle (p-value=0.0008) and angiogenesis (**Supplementary Document 2**)
Genes (7): GNAL HSPB1 RGS5 ROBO1 SQLE TOP2A UBE2T

Column: oncotarget-07-31862-s005.xlsx-Genes_in_BlueModule-ensembl_gene_id; oncotarget-07-31862-s005.xlsx-Genes_in_BlueModule-hgnc_symbol
Caption: Using these parameters, we clustered highly co-expressed genes into 5 co-expression modules (Figure 4A, **Supplementary Document 4**)
Genes (83): AKR1B10 AKR1B15 AKR1C3 ANGPT2 ANLN APLN BIRC5 BUB1B C8orf33 CAP2 CCL19 CCNB1 CCNB2 CD34 CDC25C CDH13 CDK1 CDKN3 CENPF CKS2 CLDN15 COX4I2 CSPG4 CYP17A1 EDIL3 EPCAM ESM1 GABRD GJA1 GNAL H1-5 H2BC15 HSPB1 IGF2 INS-IGF2 ITGA6 KIF20A KPNA7 MAP2 MDK MPZ MTMR11 NCAPG NEDD4 NOTCH3 NQO1 NSA2 NSMCE2 NUDCD1 OLFML2A OLFML2B PBK PCDH17 PDGFA PLVAP PODXL PTTG1 RAMP1 RBM24 RGS5 ROBO1 S100A10 S100A14 S100P SACK1D SERPINI1 SF3B4 SMPX SOWAHA SPARCL1 SPINT1 SPINT2 SQLE SRXN1 THBS4 TLCD1 TNFRSF4 TOP2A UBE2T UGT2B11 VASH2 XTBD1 ZFP41

Column: oncotarget-07-31862-s005.xlsx-Genes_in_BrownModule-ensembl_gene_id; oncotarget-07-31862-s005.xlsx-Genes_in_BrownModule-hgnc_symbol
Caption: Using these parameters, we clustered highly co-expressed genes into 5 co-expression modules (Figure 4A, **Supplementary Document 4**)
Genes (88): A2M ACADS ACKR5 ADH1C APOA5 APOF ASS1 ATOH8 AXL C14orf180 C1QA C1QB C1QC CD247 CD5L CDHR2 CETP CFD CFP CHST7 CLEC1B CLEC4G CLEC4M CNKSR1 CRHBP CXCL12 CYP4A22 DEFB1 DHRS1 DNASE1L3 DOK2 EHD3 EPOR EXOC3L4 FBP1 FCN3 FREM2 GGT1 HCK HK3 ID1 IGFBP3 IL13RA2 INHBE ITGA9 KDM8 KIF12 LARP6 LYVE1 MARCO MFSD2A NFAM1 NOCT OGDHL OIT3 PAMR1 PEMT RAB25 RENBP SAA2-SAA4 SAA4 SACK1F SAMD11 SDC3 SDS SIGLEC14 SLC10A1 SLC16A5 SLC25A20 SLC25A34 SLC25A47 SLC37A2 SLC7A7 SLPI SMAD6 SMAD7 TACSTD2 TIMD4 TIPE2 TMEM125 TMEM25 TMEM82 TMPRSS6 TREH TYROBP VMO1 VSIG2 VSIG4

Column: oncotarget-07-31862-s005.xlsx-Genes_in_GreenModule-ensembl_gene_id; oncotarget-07-31862-s005.xlsx-Genes_in_GreenModule-hgnc_symbol
Caption: Using these parameters, we clustered highly co-expressed genes into 5 co-expression modules (Figure 4A, **Supplementary Document 4**)
Genes (43): ABCA10 ADGRL2 ADIRF AFM ANGPTL8 APOA1 ARID3C ART4 ATF5 BCHE CPED1 CYP2C18 DACT2 DTX1 ELFN1 FABP1 FGFR2 GCH1 GPD1 GPLD1 GPR162 HGFAC HSD17B13 HSD17B2 INHBC LCAT MGLL MOGAT2 NPC1L1 NR1I2 PGLYRP2 PLD1 PON3 PSAT1 SERPINA11 SHBG SLC22A7 SLC27A2 SLC45A3 SYT7 TBX15 XDH ZG16

Column: oncotarget-07-31862-s005.xlsx-Genes_in_TurquoiseModule-ensembl_gene_id
Caption: Using these parameters, we clustered highly co-expressed genes into 5 co-expression modules (Figure 4A, **Supplementary Document 4**)
Genes (245): AADAT ACAA1 ACACB ACE2 ACP5 ACSL1 ACSM3 ADAMTS13 ADCY1 ADGRE1 ADH4 ADRA1A AKR1D1 AKR7A3 ALB ALDH8A1 ALKAL1 ALPL AMDHD1 ANGPTL1 ANGPTL6 AOC1 ARMCX3 ASPG AZGP1 BCO2 BDH2 BMP10 BMPER C1R C1RL C8A C8B C9 CA2 CCBE1 CCN1 CCR1 CD163 CD1D CD244 CD300A CD38 CD4 CDA CFHR3 CFTR CILP CLDN10 CLEC12A CLTRN CNDP1 COL26A1 COLEC10 CP CRYAA CSF3R CST7 CXCL14 CXCL2 CYP1A2 CYP26A1 CYP26B1 CYP2A7 CYP2B6 CYP2C8 CYP2C9 CYP39A1 CYP3A43 CYP3A7 CYP4A11 DAO DBH DUSP1 DUSP2 DYNLT5 ECM1 ENO3 ERRFI1 ESR1 F9 FAM149A FAM180A FANCC FASLG FCAMR FCGR2B FCGR3A FCGR3B FCN1 FCN2 FETUB FEZ1 FGB FGG FITM1 FNDC5 FOS FOSB FPR1 FTCD FXYD1 FXYD2 FXYD6-FXYD2 GADD45B GADD45G GASK1A GBA3 GBP7 GCDH GGT6 GHR GIPC2 GLS2 GLYATL1 GNMT GRAMD1C GREM2 GSTM1 GSTZ1 GZMK HAL HAMP HAO2 HBD HCAR3 HGF HHIP HMGCS2 HMOX1 HOGA1 HP HPX IDO2 IGFALS IL1RAP ITGAD ITIH4 ITLN1 KAZN KBTBD11 KCND3 KCNK5 KCNN2 KLRB1 KLRK1 KMO LIFR LILRA5 LILRB2 LILRB5 LPA LY6E MAN1C1 MBL2 MPC1L MS4A14 MS4A6A MS4A7 MT1F MT1H MYZAP NDST3 NGFR NNMT NPY1R NR0B2 NR4A2 ORM2 PAIP2B PBLD PCK1 PCK2 PDE7B PGCKA1 PHGDH PKHD1 PLAC8 PLG PLGLB1 PLGLB2 PLIN1 PLIN4 PLPP3 PPM1H PPP1R1A PRKAR2B PROZ PTH1R PWWP3B RARB RDH16 RDH5 RGS1 RGS2 RIPOR3 RND3 RNF150 RSPO3 SCIMP SEC14L4 SERPINA4 SERPINA5 SERPINF2 SFRP1 SIGLEC1 SIGLEC11 SIGLEC7 SIGLEC9 SKAP1 SLAIN1 SLC22A1 SLC25A25 SLC35D1 SLC38A4 SLC5A1 SLCO1B3 SPATA18 SPP2 SRGN STAB2 STEAP3 STEAP4 SUSD3 SYT9 SYTL3 SYTL5 TCIM TDRD15 TENM1 TF TFPI2 THRSP TRHDE TRPV4 TTC36 TTR TUBE1 UGP2 UGT2B7 UROC1 VIPR1 VTCN1 WDR72 ZGPAT

Column: oncotarget-07-31862-s005.xlsx-Genes_in_TurquoiseModule-hgnc_symbol
Caption: Using these parameters, we clustered highly co-expressed genes into 5 co-expression modules (Figure 4A, **Supplementary Document 4**)
Genes (247): AADAT ACAA1 ACACB ACE2 ACP5 ACSL1 ACSM3 ADAMTS13 ADCY1 ADGRE1 ADH4 ADRA1A AKR1D1 AKR7A3 ALB ALDH8A1 ALKAL1 ALPL AMDHD1 ANGPTL1 ANGPTL6 AOC1 ARMCX3 ASPG AZGP1 BCO2 BDH2 BMP10 BMPER C1R C1RL C8A C8B C9 CA2 CCBE1 CCN1 CCR1 CD163 CD1D CD244 CD300A CD38 CD4 CDA CFHR3 CFTR CILP CLDN10 CLEC12A CLTRN CNDP1 COL26A1 COLEC10 CP CRYAA CSF3R CST7 CXCL14 CXCL2 CYP1A2 CYP26A1 CYP26B1 CYP2A7 CYP2B6 CYP2C8 CYP2C9 CYP39A1 CYP3A43 CYP3A7 CYP4A11 DAO DBH DUSP1 DUSP2 DYNLT5 ECM1 ENO3 ERRFI1 ESR1 F9 FAM149A FAM180A FANCC FASLG FCAMR FCGR2B FCGR3A FCGR3B FCN1 FCN2 FETUB FEZ1 FGB FGG FITM1 FNDC5 FOS FOSB FPR1 FTCD FXYD1 FXYD2 FXYD6-FXYD2 GADD45B GADD45G GASK1A GBA3 GBP7 GCDH GGT6 GHR GIPC2 GLS2 GLYATL1 GNMT GRAMD1C GREM2 GSTM1 GSTZ1 GZMK HAL HAMP HAO2 HBD HCAR3 HGF HHIP HMGCS2 HMOX1 HOGA1 HP HPX IDO2 IGFALS IL1RAP ITGAD ITIH4 ITLN1 KAZN KBTBD11 KCND3 KCNK5 KCNN2 KLRB1 KLRC4-KLRK1 KLRK1 KMO LIFR LILRA5 LILRB2 LILRB5 LPA LY6E MAN1C1 MBL2 MPC1L MS4A14 MS4A6A MS4A7 MT1F MT1H MYZAP NDST3 NGFR NNMT NPBWR1 NPY1R NR0B2 NR4A2 ORM2 PAIP2B PBLD PCK1 PCK2 PDE7B PGCKA1 PHGDH PKHD1 PLAC8 PLG PLGLB1 PLGLB2 PLIN1 PLIN4 PLPP3 PPM1H PPP1R1A PRKAR2B PROZ PTH1R PWWP3B RARB RDH16 RDH5 RGS1 RGS2 RIPOR3 RND3 RNF150 RSPO3 SCIMP SEC14L4 SERPINA4 SERPINA5 SERPINF2 SFRP1 SIGLEC1 SIGLEC11 SIGLEC7 SIGLEC9 SKAP1 SLAIN1 SLC22A1 SLC25A25 SLC35D1 SLC38A4 SLC5A1 SLCO1B3 SPATA18 SPP2 SRGN STAB2 STEAP3 STEAP4 SUSD3 SYT9 SYTL3 SYTL5 TCIM TDRD15 TENM1 TF TFPI2 THRSP TRHDE TRPV4 TTC36 TTR TUBE1 UGP2 UGT2B7 UROC1 VIPR1 VTCN1 WDR72 ZGPAT

Column: oncotarget-07-31862-s005.xlsx-Genes_in_YellowModule-ensembl_gene_id; oncotarget-07-31862-s005.xlsx-Genes_in_YellowModule-hgnc_symbol
Caption: Using these parameters, we clustered highly co-expressed genes into 5 co-expression modules (Figure 4A, **Supplementary Document 4**)
Genes (51): ADAMTS2 ADAMTSL2 BGN C1QTNF1 C7 CAND2 CD1C CHST4 CLEC11A CLEC3B COLEC11 DCN DPT EFNB3 EGR2 EMILIN1 ENG FES GGT5 IGLL5 INMT JUNB KRT19 KRT7 LRG1 LTK MRC2 MUC6 MYO10 NR4A1 OLFML3 P2RY10 PAPLN PDE2A PDGFRA PEG3 PLD4 PRSS8 PTGIS QSOX1 SCARA5 SERPINA3 SFRP5 SLC49A3 SLC6A11 SLFN13 SMAD9 SMIM24 SVEP1 TGFA TMC6

Column: oncotarget-07-31862-s002.xlsx-DiffExpr_ProteinCoding-Gene_symbol
Caption: 2A, Table 3 and 17 upregulated and 39 downregulated genes for pseudogenes (Figure 2B, **Supplementary Document 1**)
Genes (531): A2M AADAT ABCA10 ACAA1 ACACB ACADS ACE2 ACKR5 ACP5 ACSL1 ACSM3 ADAMTS13 ADAMTS2 ADAMTSL2 ADCY1 ADGRE1 ADGRL2 ADH4 ADIRF ADRA1A AFM AKR1B10 AKR1B15 AKR1C3 AKR1D1 AKR7A3 ALB ALDH3A1 ALDH8A1 ALKAL1 ALPL AMDHD1 ANGPT2 ANGPTL1 ANGPTL6 ANGPTL8 ANLN AOC1 APLN APOA1 APOA5 APOF ARID3C ARMCX3 ART4 ASPG ASS1 ATF5 ATOH8 AXL AZGP1 BCHE BCO2 BDH2 BGN BIRC5 BMP10 BMPER BUB1B C14orf180 C1QA C1QB C1QC C1QTNF1 C1R C1RL C7 C8A C8B C8orf33 C9 CA2 CALHM6 CAND2 CAP2 CCBE1 CCL19 CCL4 CCL5 CCN1 CCNB1 CCNB2 CCR1 CD163 CD1C CD1D CD244 CD247 CD300A CD34 CD38 CD4 CD5L CD69 CDA CDC25C CDH13 CDHR2 CDK1 CDKN3 CENPF CETP CFD CFHR3 CFP CFTR CHST4 CHST7 CILP CKS2 CLDN10 CLDN15 CLEC11A CLEC12A CLEC1B CLEC3B CLEC4G CLEC4M CLTRN CNDP1 CNKSR1 COLEC10 COLEC11 COX4I2 CP CPED1 CRHBP CSF3R CSPG4 CST7 CXCL12 CXCL14 CXCL2 CYBB CYP17A1 CYP1A2 CYP26A1 CYP26B1 CYP2A7 CYP2B6 CYP2C18 CYP2C8 CYP2C9 CYP39A1 CYP3A43 CYP4A11 DACT2 DAO DBH DCN DEFB1 DHRS1 DNASE1L3 DOK2 DPT DTX1 DUSP1 DUSP2 DYNLT5 ECM1 EDIL3 EFNB3 EGR2 EHD3 ELFN1 EMILIN1 ENG ENO3 EPCAM EPOR ERRFI1 ESM1 ESR1 EXOC3L4 F9 FABP1 FAM149A FAM180A FANCC FASLG FBP1 FCAMR FCGR2B FCGR3A FCGR3B FCN1 FCN2 FCN3 FES FETUB FEZ1 FGB FGFR2 FGG FITM1 FNDC5 FOS FOSB FPR1 FREM2 FTCD FXYD1 FXYD2 FXYD6-FXYD2 GABRD GADD45B GADD45G GASK1A GBA3 GBP7 GCDH GCH1 GDF2 GGT5 GGT6 GHR GIPC2 GJA1 GLS2 GNAL GNMT GPD1 GPLD1 GPR162 GRAMD1C GREM2 GSTM1 GSTZ1 GZMK H1-5 H2AC17 H2AC4 H2BC15 H2BC17 H3C11 H3C2 HAL HAMP HAO2 HBA1 HBA2 HBB HBD HCAR3 HCK HGF HGFAC HHIP HK3 HMGCS2 HMOX1 HOGA1 HP HPX HSD17B13 HSD17B2 HSPB1 ID1 IDO2 IGF2 IGFALS IGFBP3 IGLL5 IL13RA2 IL1RAP INHBC INHBE INMT INS-IGF2 ITGA6 ITGA9 ITGAD ITIH4 ITLN1 JCHAIN JUNB KAZN KBTBD11 KCND3 KCNK5 KCNN2 KDM8 KIF12 KIF20A KLRB1 KLRC4-KLRK1 KLRK1 KMO KPNA7 KRT19 KRT7 LARP6 LCAT LIFR LILRA5 LILRB2 LILRB5 LPA LRG1 LTK LY6E LYVE1 MAGEA1 MAN1C1 MAP2 MARCO MBL2 MDK MFSD2A MGLL MOGAT2 MPZ MRC1 MRC2 MS4A14 MS4A6A MS4A7 MT1F MT1G MT1H MTMR11 MUC6 MUSTN1 MYO10 MYZAP NCAPG NDST3 NEDD4 NFAM1 NGFR NNMT NOCT NOTCH3 NPBWR1 NPC1L1 NPY1R NQO1 NR0B2 NR1I2 NR4A1 NR4A2 NSA2 NSMCE2 NUDCD1 OGDHL OIT3 OLFML2A OLFML2B OLFML3 ORM2 P2RY10 PAIP2B PAMR1 PAPLN PBK PBLD PCDH17 PCK1 PCK2 PDE2A PDE7B PDGFA PDGFRA PEG3 PEMT PGCKA1 PGLYRP2 PHGDH PKHD1 PLAC8 PLD1 PLD4 PLG PLGLB1 PLGLB2 PLIN1 PLIN4 PLPP3 PLVAP PODXL PON3 PPM1H PPP1R1A PRG4 PRKAR2B PROZ PRSS8 PSAT1 PTGIS PTH1R PTTG1 PWWP3B PZP QSOX1 RAB25 RAMP1 RARB RBM24 RDH16 RDH5 RENBP RGS1 RGS2 RGS5 RIPOR3 RND3 RNF150 ROBO1 RSPO3 S100A10 S100A14 S100A8 S100A9 S100P SAA4 SACK1D SACK1F SAMD11 SCARA5 SCIMP SDC3 SDHD SDS SEC14L4 SERPINA11 SERPINA4 SERPINA5 SERPINF2 SERPINI1 SF3B4 SFRP1 SFRP5 SHBG SIGLEC1 SIGLEC11 SIGLEC14 SIGLEC7 SIGLEC9 SKAP1 SLAIN1 SLC10A1 SLC16A5 SLC22A1 SLC22A10 SLC22A7 SLC25A20 SLC25A25 SLC25A34 SLC25A47 SLC27A2 SLC35D1 SLC37A2 SLC38A4 SLC45A3 SLC49A3 SLC5A1 SLC6A11 SLC7A7 SLCO1B3 SLFN13 SLPI SMAD6 SMAD7 SMAD9 SMIM24 SMPX SOWAHA SPARCL1 SPATA18 SPINT1 SPINT2 SPP2 SQLE SRGN SRXN1 STAB2 STEAP3 STEAP4 SUSD3 SVEP1 SYT7 SYT9 SYTL3 SYTL5 TACSTD2 TBX15 TCIM TDRD15 TENM1 TF TFPI2 TGFA TGM3 THBS4 THRSP TIMD4 TIPE2 TLCD1 TMC6 TMEM125 TMEM25 TMEM82 TMPRSS6 TNFRSF4 TOP2A TRABD2B TREH TRHDE TRPV4 TTC36 TTR TUBE1 TYROBP UBE2T UGP2 UGT2B11 UGT2B7 UROC1 VAMP7 VASH2 VIPR1 VMO1 VSIG2 VSIG4 VTCN1 WDR72 XDH XTBD1 ZFP41 ZG16 ZGPAT

Column: oncotarget-07-31862-s006.xlsx-GreenModule_PathwayAnalysis-Unnamed_5
Caption: Pathway analyses and transcription factor enrichment analyses were performed on each single module (**Supplementary Document 5**)
Genes (17): APOA1 ATF5 BCHE CYP2C18 DACT2 DTX1 FGFR2 GCH1 GPLD1 HSD17B2 INHBC PLD1 PON3 PSAT1 SHBG SYT7 XDH
